Paper: PMC3594486
Gene lists read by software from the paper's tables and supplementary files (Rummagene). Names were converted to human gene symbols, whatever the organism studied; row order is not kept.

Column: v1.xml-Table_III-Serum_Protein
Genes (11): CCL17, CCL1, CXCL5, CXCL8, CCL8, CCL2, CXCL1, CCL11, IL6, CCL5, CXCL10

Column: v1.xml-Table_IV-Unnamed_0
Genes (10): CXCL5, CCL2, CXCL1, CCL8, CXCL8, CXCL10, CCL5, CCL11, CCL1, CCL17
